Paper: PMC13689260
Gene lists read by software from the paper's tables and supplementary files (Rummagene). Names were converted to human gene symbols, whatever the organism studied; row order is not kept.

Column: 12866_2026_5211_MOESM1_ESM.docx-3-Gene_name
Genes (5): CAT, HMOX1, IL6, SOD1, TLR4
